Paper: PMC3660365
Gene lists read by software from the paper's tables and supplementary files (Rummagene). Names were converted to human gene symbols, whatever the organism studied; row order is not kept.

Column: pone.0064998.pdf-0-Unnamed_0; pone.0064998.s001.docx-0-Gene
Caption: the GWAS. Genotyping was performed using TaqMan® probes (Applied Biosystem, Madrid, Spain) specified in **Table S1**  TaqMan® probes used for genotyping in the validation study.(DOCX)  Click here for additional data file
Genes (8): C1D, CACNA2D3, CD7, COBL, DISC1, LARGE1, SAMD3, SLC38A1
